Paper: PMC12378236 (part 16 of 16)
Source: Rummagene, which extracts columns of genes from supplementary tables. Genes are given as human symbols even where the study used another organism, and not in the table's order.

Column: 41467_2025_62523_MOESM11_ESM.xlsx-Sup_Fig_10a-c-Unnamed_6
Genes (212): ACADL, ADAMTS2, ADGRD1, ADGRG2, AGPAT2, ALDH3A2, ALKBH5, ANGPT1, ANO9, AQP3, ARRB1, ASCL2, ATOX1, ATP1B2, ATP6V0C, BZW1, C1QTNF12, C2CD4C, C9orf78, CA10, CBX4, CCDC68, CCL25, CCNE1, CD83, CD8A, CDC42EP5, CDH23, CDH24, CDKL5, CEP78, CFC1, CHD4, CHLSN, CITED4, CKB, CLIC3, CNTFR, COL1A2, COL27A1, COL6A1, COL6A2, COL6A3, COL8A2, COL9A3, CREB5, CRK, CSTB, CTNNA2, CUL4A, CXXC5, CYP27A1, DIAPH2, DIPK1C, DKK3, DLGAP1, DLK1, DNMT3A, DSP, DYNC2I1, DYNLT2B, EDNRA, EFNA1, EIF4EBP2, EIF6, ELAVL1, ELFN1, ESYT2, ETNK1, ETNK2, EYA2, FAM107A, FAM162A, FIBIN, FOXN1, FRMD1, FXYD6, FZD9, GALNT9, GAMT, GCGR, GGT5, GNG11, GOLM1, GPC4, GPR153, GRTP1, H2AZ1, HEBP2, HES6, HIPK3, HLA-DQB1, HMCES, HSPE1, ID3, IER5L, IQGAP2, IRS4, IRX2, ITPR3, JPT2, JUP, KCNQ4, KDM4B, KIF12, KIF19, KIF26B, KLC3, KLF5, KLK6, KREMEN2, KRT8, KRT86, LAMP1, LNPK, LTBP3, LY6L, M6PR, MAPK4, MAST1, MEAF6, MED21, METTL26, MIDN, MISP3, MOB2, MTSS2, MYO1C, NAGA, NDRG2, NDUFB2, NMB, NMUR2, NOTCH3, NRIP1, NSMAF, NXN, OLFM1, OLFM3, PALS1, PAXX, PDLIM7, PKM, PLAAT1, PLEC, PLOD2, PLPPR3, PLTP, PMAIP1, PNMA8A, PPP1R2, PRSS16, PSIP1, PSMB5, PTDSS1, PTK7, PTPN18, PTPRF, PTTG1IP, RAB3IL1, RASSF4, RBFA, RBPMS, RCOR1, REST, RHOU, RNF130, RNF157, RTBDN, RTN4RL2, RUBCNL, SAMD1, SAMD11, SCX, SH3BP5, SH3PXD2B, SHD, SHISA2, SHISA5, SLC39A2, SLC46A1, SLC66A2, SLCO2A1, SNX29, SOCS1, SPHK1, SPOCK1, SPRED2, SRGAP3, SSBP3, STC1, SYNDIG1, SYTL1, TBC1D14, TLE5, TMEM191B, TPBG, TRH, TRIM2, TTYH2, TUBB4B, TYMS, UNC119, USH1C, VASH2, VIPR2, VWCE, WFDC1, ZBED2, ZNF703, ZNF750, ZNRF1

Column: 41467_2025_62523_MOESM11_ESM.xlsx-Sup_Fig_10a-c-Unnamed_9
Genes (309): A1BG, ADAMTS1, ADD3, AFAP1L1, AKAP12, ALCAM, AMOT, ANGPTL4, ANKRD1, ANXA1, ANXA2, ANXA3, ANXA5, AP1S3, APOL4, APP, ARID5B, ARL5B, ARMCX1, ARSJ, ARSK, ART5, ASAH1, ASS1, ATF3, ATP6V1B1, BACH1, BBX, BCL6, BEND5, BEX2, BOC, BSPRY, BST2, BTG2, CACNB4, CADM1, CALB2, CAMK2D, CAVIN1, CCDC3, CCDC85A, CCL19, CCN1, CCN2, CCND1, CCND2, CD36, CD47, CD55, CD81, CD9, CDC42EP3, CDKN1C, CEBPB, CEBPD, CFB, CH25H, CLDN3, CLDN4, CLDN9, CLIC6, CLU, CMTM8, CNBP, CNR1, CNTNAP2, COL11A1, COL8A1, COXFA4, CPE, CPXM2, CRIP1, CRIP2, CRYZ, CSRNP1, CXCL1, DAAM1, DBNDD2, DDIT3, DDIT4L, DDRGK1, DHRS2, DUSP2, DUSP5, ECRG4, EGR1, EGR2, EGR3, ELF3, ELF5, EMP1, EMP3, ENC1, EPCAM, EPHA5, ERMP1, EYA4, FABP3, FAM124A, FAM171A2, FAM43A, FBXO2, FCGRT, FGF18, FHIT, FMN1, FN1, FOS, FOSB, FRZB, FTL, FUT8, GABRB2, GADD45B, GAL3ST3, GAS1, GBP2, GJB2, GPC1, GPC5, GPR37, GPRC5A, GREP1, GRIK1, GUCY1A2, GXYLT2, H2AC6, HERPUD1, HES1, HES4, HIF3A, HMGN3, HOMER2, HOPX, HSPB8, ID4, IDH2, IER2, IER3, IFI44L, IGFBP4, IL1RAP, IQGAP1, IRX3, IRX5, ISG15, ITM2B, JUN, JUNB, JUND, KANK4, KCNJ16, KHDRBS3, KIFAP3, KRT17, KRT19, LAPTM4A, LAYN, LBH, LGALS3, LMO4, LMO7, LOX, LPAR6, LPIN1, LTBP4, MAFF, MAML2, MAP3K7CL, MARVELD3, MATN2, MCL1, MESP1, MFAP2, MFAP4, MID1, MISP, MRLN, MUC15, MYADM, MYH14, NABP1, NCAM2, NDRG1, NEBL, NECTIN4, NEFM, NENF, NFIB, NFKBIA, NFKBIZ, NID2, NOAZFP, NPC2, NPM1, NR2F1, NR4A1, NR4A2, NR4A3, NREP, NRP2, NUCB2, NYNRIN, OLFML2A, OPTN, OTOGL, OTOS, P2RX2, PALLD, PANK1, PDE1C, PDZRN3, PHF14, PIK3R1, PLK2, PLLP, PLOD1, PLP2, PLPP3, PLXDC2, PML, POMC, PPP1R15A, PPP2R2C, PRR15, PRSS35, PTCHD1, PTN, PTPN1, PXDNL, RAB11FIP1, RAB38, RBFOX3, RBP1, REV3L, RGMA, RND3, RNF130, RPL36AL, RRP15, RUNX1, S100A10, S100A6, SAMD5, SARAF, SCD5, SCG5, SCPEP1, SDC2, SELENOM, SEMA3D, SEMA3F, SERP1, SERPINB2, SERPINB7, SERTAD1, SESN3, SIPA1L2, SIX1, SLC22A17, SLC25A25, SLC29A1, SLC2A3, SLC8A1, SLCO4C1, SMTNL2, SNX2, SOCS3, SPINT1, SPTB, ST3GAL1, STON1-GTF2A1L, STOX1, STXBP6, SUSD4, SYNE2, TGFB2, TGFBR2, TGFBR3L, TJP3, TMEM47, TNIK, TNMD, TNNT1, TOX3, TP53I11, TRDN, TSPAN13, TSPAN3, TSPO, TTC32, TUSC3, TXNIP, UBC, UBE2B, UNC13B, UNC5D, UPK1B, USP54, VASN, VIM, WWTR1, YBX3, YPEL3, ZFP36, ZFP36L1, ZFP36L2, ZYX

Column: 41467_2025_62523_MOESM11_ESM.xlsx-Sup_Fig_10a-c-Unnamed_12
Genes (842): AAK1, ABCB6, ACADVL, ACOT13, ACSL3, ACTA2, ACTG2, ACYP2, ADA, ADAMTS2, ADGRG6, ADM, ADRM1, AFAP1L1, AFAP1L2, AGPAT3, AHNAK, AK4, AKIP1, ALDH1B1, ALDH5A1, ALDOA, ALDOC, AMER2, AMOTL1, ANAPC11, ANGPTL2, ANGPTL4, ANKRD27, ANKRD33B, ANXA2, AP1S3, AP2M1, APBB2, APLP1, APOL4, APRT, AQP3, AQP5, ARHGAP26, ARHGAP42, ARID5B, ARL4C, ARL6IP4, ARL6IP5, ARLN, ARPC2, ARRDC4, ASB9, ASCL1, ASCL2, ASS1, ATF3, ATG9B, ATL2, ATOX1, ATP10B, ATP5IF1, ATP5MC1, ATP5MK, ATP5PF, ATP6AP2, ATP6V0C, ATP6V0D1, ATP6V0E2, ATP6V1E1, B2M, B3GALNT2, B3GALT5, BAHD1, BCL3, BEND5, BHLHE40, BIRC6, BLVRA, BLVRB, BNIP3, BOLA3, BRD2, BTG2, BTG3, BZW1, C12orf75, C1S, C20orf204, CA9, CABIN1, CALM2, CALY, CAMK1D, CAND1, CAPN10, CBFA2T3, CBX4, CBX6, CCDC107, CCDC171, CCDC3, CCDC8, CCL19, CCL2, CCL25, CCND2, CD274, CD302, CD47, CD63, CD74, CD83, CD8A, CD9, CDC42EP4, CDC42EP5, CDH3, CDK2AP2, CDKN1A, CDKN1C, CDKN2AIP, CEBPD, CFB, CH25H, CHCHD10, CHD6, CHL1, CHMP1B, CHPF, CILP, CIMAP1B, CKB, CLDN1, CLDN7, CLEC1A, CLEC2L, CLIC4, CLIC6, CLSTN1, CLTB, CLTC, CMBL, CMYA5, CNN3, CNOT12, CNTFR, COL11A2, COL12A1, COL13A1, COL16A1, COL17A1, COL1A1, COL27A1, COL6A1, COL6A2, COL6A3, COL9A3, COPZ2, COX17, COX4I1, COX5A, COX5B, COX6A1, COX6C, COX7A2, COX7B, COX8A, CPEB2, CPNE4, CRABP1, CRIP1, CRYAB, CSNK1A1, CSRP2, CST3, CSTB, CTNNA1, CTSV, CUX1, CXCL12, CXCL16, CYB5R1, CYC1, CYCS, CYP1B1, CYP26B1, CYP27A1, DACT1, DAPL1, DARS1, DBP, DDX41, DEGS1, DENND2B, DHRS2, DHRS4, DIAPH2, DIPK2A, DLK1, DLL4, DNAJB1, DNAJC5, DOCK11, DPP6, DRAP1, DSC2, DSE, DSP, DST, DUSP14, DYSF, ECE1, EFCAB14, EFR3A, EGFR, EGLN1, EGR1, EGR3, EHD2, EIF2AK4, EIF4G1, EMP1, ENAH, ENDOG, ENO1, ENPEP, ENPP3, EPGN, EPHA1, EPHA4, EPN3, ERO1A, ESPN, ETFB, ETNK1, ETS2, ETV6, EZR, FABP5, FAIM2, FAM107A, FAM124A, FAM162A, FAS, FAT2, FBLN7, FBXL8, FBXO2, FBXW7, FGD6, FGF11, FHL2, FKBP1A, FLNA, FLNB, FLYWCH2, FOSL2, FOXQ1, FRMD1, FRMD4A, FRMPD4, FRZB, FTH1, FUT8, FZD3, FZD5, FZD9, G0S2, GABARAPL2, GADD45A, GADD45B, GALNT11, GALNT17, GALNT2, GAMT, GAPDH, GAS6, GBP1, GBP5, GBP6, GCHFR, GFOD1, GGA2, GIPC3, GJA1, GJB2, GLRX, GNB5, GNG11, GNG12, GPBP1, GPC1, GPHN, GPI, GPLD1, GPR160, GPR35, GPT2, GRAMD2B, GREP1, GUK1, HACD3, HAGHL, HCFC1R1, HDAC11, HHATL, HIC1, HIF1A, HILPDA, HIVEP2, HLA-A, HLA-B, HLA-C, HLA-DQA1, HLA-DQB1, HLA-DRA, HLA-DRB1, HLA-DRB5, HMCES, HMCN2, HMGCS2, HOPX, HPGD, HPRT1, HSF4, HSPB1, HSPB8, HSPG2, HTRA1, HUWE1, ICMT, IER2, IER3, IER5, IFI30, IFITM3, IFNAR2, IGF2R, IGFBP2, IGFBP4, IGFBP7, IGSF3, IL13RA1, IL1R1, IL32, IL6ST, IL7, INPP1, INPP4A, INSIG1, IRF1, IRF2BP2, IRF6, IRS1, IRS4, ISG15, ITGA6, ITGAV, ITM2B, ITPKC, ITPR2, ITSN2, JAG2, JAK1, JCAD, JUN, JUNB, KANK4, KCNIP3, KCNQ4, KDM2A, KDM7A, KIF12, KIF1A, KIF1C, KIF26B, KLF10, KLF13, KLF9, KLHL13, KLK8, KREMEN2, KRT13, KRT15, KRT17, KRT19, KRT2, KRT5, KRT6A, KRT7, KRT8, LAMA5, LAMB3, LARGE2, LDHA, LEPR, LGALS1, LGALS3BP, LGALS8, LGI2, LHFPL6, LIFR, LIMA1, LIMCH1, LIMK2, LIPG, LMNA, LMO7, LNPK, LOX, LPAR6, LPCAT1, LPIN2, LRRC1, LTBP1, LTBP3, LY75, LYN, LYPLA2, MAD1L1, MAF, MAP3K14, MAP3K2, MAP3K7CL, MAP7D2, MARCKS, MB, MDK, MED27, METRN, MFSD12, MICAL3, MICOS10, MIF, MINK1, MNMIP1, MOV10, MPV17, MPZL2, MRPL14, MRPL17, MRPL41, MRPL57, MSRB2, MT-CO1, MT-CO2, MT-ND3, MT-ND4, MT-ND4L, MT-ND5, MT-ND6, MT1X, MTHFD1, MTSS2, MTUS1, MUC15, MUC20, MXD4, MYBPC2, MYC, MYH9, MYLK2, MYO1C, MYOF, NABP1, NCKAP1, NCOA7, NDRG1, NDUFA2, NDUFA6, NDUFA7, NDUFB2, NDUFB3, NDUFB9, NDUFC1, NDUFC2, NECTIN1, NEK6, NEO1, NETO2, NEU3, NFE2L1, NFE2L2, NFE2L3, NFIA, NFIX, NFKB1, NFKB2, NFKBID, NFKBIZ, NHERF2, NHS, NHSL2, NIBAN1, NIN, NINJ1, NLGN1, NMUR2, NOAZFP, NOL3, NOX5, NPNT, NPPC, NPTX1, NR4A1, NRIP1, NRXN1, NSMAF, NUAK2, NUDT22, NUP98, NUPR1, NXN, OSBPL3, OTUD7A, OXCT1, P3H2, PACSIN2, PALS1, PAPLN, PAQR4, PASK, PAX1, PCDH19, PCSK6, PDCD4, PDE10A, PDGFA, PDHA1, PDK1, PDK3, PDLIM1, PDZRN3, PEAK1, PELI1, PFKFB3, PFKFB4, PFKP, PFN1, PGAM1, PGF, PGK1, PGM1, PHF10, PHKB, PHLDA3, PHLDB2, PIEZO1, PIK3IP1, PIK3R2, PIK3R3, PITHD1, PITRM1, PKM, PKP3, PKP4, PLD2, PLD5, PLEC, PLEK2, PLEKHH3, PLGRKT, PLOD2, PLP1, PLP2, PLPP3, PLS3, PLTP, PLXDC1, PMAIP1, PNCK, PNMA8A, PNRC1, PNRC2, POFUT4, POLR2L, POMP, POP7, PPFIA1, PPIA, PPIC, PPME1, PPP1R2, PPP1R7, PRDX2, PRDX5, PRH1, PRH2, PRKAA2, PRKDC, PRKG1, PRKX, PRPS2, PRRG4, PRSS16, PRSS2, PSAP, PSAT1, PSMA2, PSMA5, PSMA7, PSMB1, PSMB10, PSMB11, PSMB2, PSMB3, PSMB5, PSMB6, PSMD1, PSMD11, PSMD7, PSME2, PTCHD1, PTGES, PTH1R, PTN, PTPA, PTPN1, PTPRF, PXDNL, RAB14, RAB24, RAB42, RAB5IF, RAI14, RALGAPA2, RANGAP1, RASAL2, RASEF, RASSF2, RAVER2, RBBP8, RBMS3, RCAN1, RELB, RELT, REPS2, RETREG1, RGS14, RGS9, RHBDD2, RHOB, RHOC, RHOQ, RHOV, RHPN2, RIPOR2, RIPOR3, RNF187, RNF213, ROMO1, RRAS, RRBP1, RTBDN, RTN4RL1, RTN4RL2, RUBCNL, S100A13, S100A14, S100A16, S100A8, S100A9, SAT1, SCAF11, SCARB2, SCD, SCN4B, SEC61G, SEMA3F, SEMA4B, SEPTIN8, SERBP1, SERPINB7, SERPINB9, SERPINF1, SERPINH1, SFN, SH3BGRL3, SH3BP1, SH3BP5, SH3PXD2A, SH3RF3, SHROOM2, SHROOM3, SKIC8, SLC14A1, SLC22A23, SLC25A25, SLC25A29, SLC36A1, SLC38A1, SLC39A2, SLC39A8, SLC46A1, SLC46A2, SLC6A8, SLCO5A1, SMARCA4, SMCO4, SMG6, SMIM10, SNAI2, SNN, SNX29, SOCS3, SOD3, SORBS2, SORCS2, SOWAHA, SOX18, SPARC, SPHK1, SPOCK2, SPPL2A, SPTAN1, SPX, SQSTM1, SRA1, SREBF1, SRGAP2B, SRPRA, ST8SIA4, STAT1, STAT2, STAT3, STAT6, STAU1, STON1-GTF2A1L, STXBP6, SUB1, SUDS3, SULF1, SULT1A1, SUSD6, SYBU, SYK, SYNE2, SYNGR2, SYNM, SYTL1, TACC2, TACSTD2, TAF10, TAGLN, TAGLN2, TAP1, TAPBP, TAX1BP1, TBATA, TBC1D14, TBC1D2B, TENM3, TESC, TEX2, TFRC, TGFBI, TGFBR3, TGFBR3L, THBS1, THY1, TIMP2, TJP2, TJP3, TLE4, TLN1, TM4SF1, TMC6, TMEM131, TMEM176A, TMEM176B, TMEM191B, TMEM26, TMEM265, TMEM35B, TMEM40, TMEM63B, TNFAIP2, TNFRSF12A, TNFRSF14, TNNT2, TNS1, TOM1L2, TP53I3, TP63, TPBG, TPCN1, TPI1, TPM2, TPX2, TRADD, TRH, TRIB1, TRIM29, TRIP6, TSC22D1, TSLIG3A, TUB, TUBA4A, TUBB4B, TXLNB, TXN, TXNIP, TYMP, TYMS, UACA, UBA7, UBC, UNC13B, UNC93A, UNKL, UQCR10, UQCR11, UQCRQ, USP46, USP54, UST, UTRN, VAMP8, VAV3, VCF1, VCL, VCP, VEGFA, VPS13A, VWA3B, WARS1, WDR1, WDR25, WHRN, WNK2, WWC2, XYLT2, YBX3, ZBED2, ZBTB7A, ZC3H12A, ZFAND2B, ZFHX4, ZFP36, ZFP36L1, ZFP36L2, ZNF217, ZNF395, ZNF750, ZYX

Column: 41467_2025_62523_MOESM11_ESM.xlsx-Sup_Fig_10h-TradeSeq_patternTest_mTEC_II_vs_mTEC_III_lineage_results
Genes (1399): ABCA1, ABI3BP, ABRACL, ACADL, ACADVL, ACAN, ACAT2, ACKR3, ACOT7, ACSL1, ACSL3, ACSM3, ACTA1, ACTA2, ACTB, ACTC1, ACTG1, ACTG2, ACTN1, ADA, ADAM28, ADAMTS1, ADAMTS18, ADAMTS2, ADAMTS5, ADAMTS6, ADAMTS9, ADAMTSL1, ADAMTSL3, ADARB2, ADCY2, ADGRF1, ADGRG2, ADM, ADRB2, AEBP1, AFAP1L1, AFAP1L2, AGR2, AGR3, AHNAK, AIF1L, AK4, AKAP12, AKR1C1, AKR1C2, ALCAM, ALDH3A2, ALDOA, ALDOC, AMER2, AMOT, AMOTL2, AMTN, ANGPT1, ANGPTL4, ANKRD1, ANKRD29, ANKRD33B, ANKRD65, ANOS1, ANXA1, ANXA2, ANXA3, ANXA5, AOPEP, APCDD1, APLN, APLP1, APLP2, APOBEC3B, APOD, APOE, AQP3, AQP5, ARC, ARHGAP26, ARHGAP28, ARHGAP29, ARHGAP42, ARHGAP6, ARID3B, ARID5B, ARL4A, ARL4C, ARL4D, ARRB1, ARRDC4, ARSJ, ART5, ARTN, ASAH1, ASB9, ASCL1, ASPM, ASS1, ATAD2, ATF3, ATF5, ATOX1, ATP10B, ATP12A, ATP1B1, ATP1B2, ATP6V0E2, ATP6V1B1, AUTS2, B2M, B3GALT5, B3GNT3, BAMBI, BARX1, BARX2, BASP1, BAX, BCAM, BCAT1, BCHE, BCL11A, BDNF, BEND5, BGN, BHLHE40, BHLHE41, BIRC5, BLVRB, BMP3, BMP4, BNIP3, BSG, BST1, BST2, BTG2, BZW1, C11orf96, C12orf75, C17orf58, C19orf33, C1QL4, C1QTNF12, C1S, C1orf116, C20orf204, CA2, CA4, CA8, CA9, CACNB4, CADM1, CALB2, CALD1, CALM1, CALML4, CALR, CALY, CAMK1D, CAPG, CAPN6, CAPNS2, CAPS, CARD16, CARHSP1, CASP4, CAST, CAV1, CAV2, CAVIN1, CAVIN2, CCDC14, CCDC3, CCDC80, CCKBR, CCL19, CCL2, CCL25, CCL28, CCN1, CCN2, CCND1, CCND2, CCNO, CD24, CD274, CD302, CD36, CD55, CD74, CD83, CD8A, CD9, CDA, CDC42EP3, CDC42EP5, CDCA7, CDH11, CDH13, CDH2, CDH23, CDH24, CDH3, CDH6, CDH7, CDH8, CDK1, CDKL5, CDKN1A, CDKN1C, CDKN2A, CDKN2B, CDKN3, CEACAM6, CEBPD, CENPU, CENPV, CENPW, CERS3, CFB, CFH, CFL1, CFTR, CGNL1, CH25H, CHAC1, CHCHD10, CHI3L2, CHL1, CHST9, CIMAP1B, CITED1, CITED2, CKAP2, CKB, CKS1B, CLDN1, CLDN10, CLDN3, CLDN4, CLDN6, CLDN7, CLDN8, CLDN9, CLEC2L, CLIC3, CLIC5, CLIC6, CLSTN2, CLTB, CLU, CMTM8, CMYA5, CNMD, CNN1, CNN2, CNN3, CNR1, CNTFR, CNTN1, CNTN5, CNTNAP2, COL11A1, COL12A1, COL13A1, COL14A1, COL16A1, COL17A1, COL18A1, COL1A1, COL1A2, COL25A1, COL27A1, COL2A1, COL3A1, COL4A1, COL4A2, COL5A1, COL6A1, COL6A2, COL6A3, COL8A1, COL8A2, COL9A2, COL9A3, COMT, COPZ2, COTL1, CP, CPA4, CPE, CPM, CPNE2, CPVL, CPXM1, CPXM2, CPZ, CRABP2, CREB3L1, CREB5, CRHBP, CRIM1, CRIP1, CRIP2, CRYAB, CSMD3, CSRP1, CSRP2, CST1, CST3, CSTB, CTNNA2, CTSC, CTSL, CTSV, CTXN1, CXCL12, CXCL14, CXCL17, CXCL2, CXCL3, CXCL6, CXXC5, CYBA, CYBRD1, CYP1A1, CYP1B1, CYP26A1, CYP26B1, CYP26C1, CYP27A1, CYP2F1, CYP2W1, CYP4B1, DAB1, DACH1, DACT1, DAPP1, DBI, DBN1, DBP, DCN, DDAH2, DDIT4, DDIT4L, DDR1, DEFB1, DEGS2, DEK, DEPP1, DHCR24, DHCR7, DHRS2, DIAPH2, DIAPH3, DIPK1A, DIPK1C, DKK1, DKK3, DLK1, DMRT2, DNAJB1, DOK5, DPP6, DPYSL3, DSC2, DSC3, DSEL, DSP, DST, DTNA, DUSP1, DUSP14, DUSP2, DUSP23, DUSP4, DUSP5, DUSP6, DYSF, E2F5, ECEL1, ECRG4, EDIL3, EDN1, EDN2, EDN3, EDNRA, EEF1A1, EEF1A2, EFEMP1, EFNB2, EGFL6, EGFR, EGLN3, EGR1, EGR2, EGR3, EHD2, EHD3, EHF, EIF4EBP1, ELF3, ELF5, ELFN1, EMID1, EMILIN2, EMP1, EMX1, ENAH, ENC1, ENO1, ENO2, ENPEP, ENPP1, ENTREP1, EPAS1, EPCAM, EPN3, EPS8L2, EPSTI1, ERRFI1, ESPN, ETFB, ETHE1, ETNK1, ETS2, EVA1A, EVPL, EXPH5, EYA2, EYA4, F2RL1, F3, FABP3, FABP5, FABP7, FADS1, FADS2, FAIM2, FAM107A, FAM124A, FAM162A, FAM241A, FAM3D, FAS, FBLN1, FBLN2, FBLN7, FBN2, FBXO2, FBXO32, FDFT1, FGF11, FGF12, FGF13, FGF18, FGF9, FGFR2, FGFR3, FHIT, FHL1, FHL2, FIBIN, FILIP1L, FLNA, FLNB, FLRT2, FLRT3, FLT1, FMN1, FN1, FOS, FOSB, FOXA1, FOXA2, FOXC1, FOXE1, FOXF2, FOXG1, FOXI2, FOXN1, FOXQ1, FREM2, FRMD1, FRMD4A, FRMPD4, FRZB, FSCN1, FST, FSTL1, FSTL5, FTH1, FTL, FXYD1, FXYD3, FZD2, FZD5, FZD9, GABARAPL2, GABRA1, GABRB2, GABRP, GADD45A, GADD45B, GADD45G, GAL3ST3, GALNT11, GALNT9, GAMT, GAPDH, GAS1, GAS2, GAS6, GATA3, GBP1, GBP2, GBP5, GCHFR, GCM2, GCNT1, GDF15, GDPD3, GFOD1, GFRA1, GGA2, GGH, GGT5, GINS2, GJA1, GJB2, GJB6, GLI3, GLRX, GLUL, GNG11, GOLM1, GPC3, GPC4, GPC5, GPHN, GPM6A, GPR153, GPRC5A, GRAMD2B, GREM1, GREM2, GREP1, GRHL3, GRIK1, GSN, GSTA1, GSTP1, GSTT2B, GUCY1A2, GXYLT2, GYG1, GYPC, H1-10, H1-2, H1-4, H2AC13, H2AC6, H2AZ1, H2AZ2, H3-3B, H4C3, HAPLN1, HAPLN3, HAS2, HBEGF, HCAR2, HCAR3, HCFC1R1, HDAC9, HERPUD1, HES1, HES4, HES5, HES6, HEY1, HHATL, HIC1, HIF3A, HLA-A, HLA-B, HLA-C, HLA-DMA, HLA-DPA1, HLA-DPB1, HLA-DQA1, HLA-DQB1, HLA-DRA, HLA-DRB1, HLA-DRB5, HMCES, HMGA1, HMGA2, HMGB1, HMGB2, HMGCS1, HMGN2, HNRNPA1, HNRNPA2B1, HNRNPA3, HNRNPAB, HOPX, HOXB2, HOXB4, HPGD, HS3ST1, HSF4, HSP90AA1, HSP90B1, HSPA2, HSPA5, HSPA8, HSPB1, HSPB8, HSPG2, HTRA1, ICAM1, ICAM4, ID1, ID2, ID3, ID4, IDH1, IDI1, IER2, IER3, IER5, IER5L, IFI27L2, IFI30, IFIT1, IFIT3, IFITM1, IFITM3, IGDCC3, IGF1, IGF2, IGF2BP1, IGFBP2, IGFBP3, IGFBP4, IGFBP5, IGFBP6, IGFBP7, IGFL2, IGFN1, IGSF3, IL1A, IL1B, IL1R1, IL32, IL36RN, IL6ST, IL7, INPP1, INPP5D, INSIG1, IQGAP2, IQSEC3, IRAG2, IRF1, IRF6, IRS4, IRX2, IRX3, IRX6, ISG15, ISL2, ISYNA1, ITGA2, ITGA6, ITGB4, ITIH5, ITM2B, ITM2C, ITPR2, ITPRID2, JAG1, JAG2, JAK1, JPT1, JUN, JUNB, KANK4, KAZALD1, KCNA5, KCNC3, KCNE5, KCNG1, KCNJ15, KCNJ16, KCNJ6, KCTD12, KHDRBS2, KIAA1549, KIF12, KIF1A, KIF26B, KITLG, KLC3, KLF10, KLF4, KLF5, KLF6, KLHL13, KLHL14, KLK10, KLK6, KLK8, KPNA2, KRT10, KRT13, KRT15, KRT16, KRT17, KRT18, KRT19, KRT4, KRT5, KRT7, KRT78, KRT8, KRT80, L1TD1, LAMA1, LAMA4, LAMB1, LAMB3, LAMC2, LAPTM4B, LAYN, LBH, LDHA, LDHB, LEF1, LEPR, LGALS1, LGALS14, LGALS3, LGALS3BP, LHFPL6, LIFR, LIMA1, LIMCH1, LMCD1, LMNA, LMNB1, LMO1, LMO2, LMO7, LMTK3, LNPK, LOX, LPAR6, LRAT, LRATD2, LRRCC1, LRRN1, LRRN3, LRRTM1, LSAMP, LSM4, LTBP3, LUM, LY6E, LY6H, LYPD1, LYPD2, LYPD3, LYPD6B, MAB21L4, MAF, MAFB, MAFF, MAL, MAL2, MALL, MAP1B, MAP1LC3C, MAP2, MAP3K7CL, MAP4K4, MAP7D2, MAPK4, MARCKS, MARCKSL1, MAST4, MATN2, MB, MBNL2, MCAM, MCM6, MCM7, MCUB, MDK, MEOX1, MEST, METRN, METRNL, MFAP2, MFAP4, MFGE8, MFSD12, MGAT4C, MGP, MGST1, MIF, MISP3, MNMIP1, MPC2, MPZL2, MSLN, MSMO1, MSN, MSRB2, MT-ATP6, MT-ATP8, MT-CO1, MT-CO2, MT-CO3, MT-CYB, MT-ND2, MT-ND3, MT-ND4, MT-ND4L, MT-ND5, MT-ND6, MT1E, MT1X, MT2A, MTHFD2, MTSS2, MTUS1, MUC1, MUC15, MUC16, MUC4, MXRA5, MXRA8, MYBL2, MYBPC2, MYC, MYCN, MYH10, MYH14, MYH9, MYL6, MYL7, MYL9, MYLK, MYO1E, NAALADL2, NABP1, NAP1L1, NCAM1, NCAM2, NCOA7, NDNF, NDRG1, NDRG2, NECAB1, NECTIN4, NEDD9, NEFL, NEFM, NELL1, NENF, NEO1, NES, NFE2L2, NFE2L3, NFIA, NFIB, NFIX, NFKB1, NFKBIA, NFKBID, NFKBIZ, NGF, NHERF1, NIBAN1, NIBAN2, NICOL1, NID2, NKAIN4, NKX6-2, NMB, NME1, NMU, NMUR2, NOL3, NOTCH3, NOX5, NPNT, NPPB, NPPC, NPR3, NPY, NPY1R, NQO2, NR2F1, NR2F2, NR3C1, NR4A1, NR4A2, NR4A3, NRARP, NREP, NRIP1, NRK, NRN1, NRP2, NRXN1, NSG1, NT5DC2, NTNG1, NTRK2, NUAK1, NUCKS1, NUDT4, NUPR1, NXN, NXPH4, ODC1, OLFM2, OLFM3, OLFML2A, OLFML2B, OPRK1, OSR1, OTOGL, OTOS, OTX1, OXCT1, OXTR, P2RX2, P3H2, P4HA1, P4HA2, PALLD, PALM2AKAP2, PALMD, PARM1, PARP1, PAX1, PAX9, PBK, PCDH17, PCDH18, PCDH19, PCDH7, PCDH9, PCLAF, PCMTD1, PCSK1N, PCSK6, PDE1A, PDE1C, PDGFA, PDGFC, PDGFD, PDK4, PDLIM1, PDLIM2, PDLIM3, PDLIM4, PDZD2, PDZD7, PDZRN3, PDZRN4, PEG10, PENK, PERP, PF4V1, PFKFB3, PGA3, PGA5, PGAM1, PGF, PGK1, PHACTR2, PHGDH, PHLDA1, PHLDA2, PIK3IP1, PIK3R1, PIM1, PITHD1, PITX1, PITX2, PKDCC, PKP2, PLAAT1, PLAAT4, PLAC8, PLAT, PLAU, PLCD1, PLD1, PLD5, PLEC, PLEKHA5, PLGRKT, PLIN2, PLK2, PLLP, PLOD2, PLP1, PLPP2, PLPP3, PLPPR3, PLTP, PMAIP1, PNCK, PNMA8A, PNMA8B, PNOC, PNRC1, POF1B, POFUT4, POMC, POPDC1, PPBP, PPDPF, PPL, PPP1R14B, PPP1R14C, PPP1R15A, PPP1R1B, PPP1R27, PPP2R2B, PPP2R2C, PRDX1, PRH1, PRH2, PRRG4, PRRX2, PRSS16, PRSS2, PRSS22, PRSS23, PRSS35, PRTG, PSAP, PSAT1, PSIP1, PSMB10, PSMB11, PSMB5, PSMB8, PTCHD1, PTGDS, PTGES, PTGS2, PTHLH, PTMS, PTN, PTPN13, PTPRF, PTPRZ1, PTTG1, PXDNL, PXK, RAB11FIP1, RAB3IL1, RAI14, RALYL, RAN, RARRES2, RASSF6, RBMS3, RBP1, RCAN1, RELB, RETREG1, RFLNA, RGCC, RGS10, RGS2, RHBDL1, RHOB, RHOBTB3, RHOQ, RHOV, RND3, ROBO2, RORB, RPL10, RPL13, RPL30, RPL32, RPL34, RPL39, RPL41, RPLP0, RPLP1, RPS12, RPS15A, RPS18, RPS19, RPS2, RPS23, RPS24, RPS27, RPS29, RPS3, RPS3A, RPS4X, RPS8, RRAS, RRBP1, RSPO3, RTN4RL2, RUBCNL, S100A10, S100A11, S100A13, S100A14, S100A16, S100A2, S100A4, S100A6, S100A8, S100A9, S100P, SAE1, SALL4, SAMD11, SAMD5, SAT1, SCARA3, SCD, SCD5, SCEL, SCG5, SCGB1A1, SCN3B, SCX, SDK1, SELENOM, SELENOP, SEMA3A, SEMA3C, SEMA3D, SEMA3E, SEMA3F, SEMA4B, SEMA6A, SEPTIN11, SERPINB2, SERPINB7, SERPINE2, SERPINF1, SESN3, SET, SFN, SFPQ, SFRP1, SFRP2, SGK1, SH3PXD2A, SHD, SHH, SHISA2, SHMT2, SHROOM3, SIX1, SIX2, SLC12A2, SLC14A1, SLC16A3, SLC1A5, SLC20A1, SLC25A25, SLC27A6, SLC2A1, SLC2A3, SLC34A2, SLC38A2, SLC39A2, SLC39A8, SLC40A1, SLC46A1, SLC4A4, SLC6A1, SLC6A8, SLC7A2, SLC7A5, SLCO2A1, SLCO3A1, SLCO5A1, SLF1, SLIT3, SLITRK4, SLITRK6, SLPI, SMC4, SMIM5, SMOC1, SMOC2, SMPDL3A, SMTNL2, SNAI2, SNCG, SNX29, SOCS1, SOCS2, SOCS3, SOD3, SORBS2, SOSTDC1, SOX2, SOX21, SOX4, SOX6, SOX7, SOX9, SPARC, SPARCL1, SPCS3, SPHK1, SPINK5, SPNS2, SPOCK1, SPOCK2, SPOCK3, SPP1, SPRR1B, SPRR3, SPX, SQLE, SQSTM1, SREBF1, SRGAP2B, SRGAP3, SRPX2, SSPN, SSTR2, ST6GAL2, ST6GALNAC2, STAC, STARD9, STC1, STING1, STMN1, STOM, STON1-GTF2A1L, STXBP6, SULF1, SULF2, SULT1A1, SYBU, SYK, SYNDIG1, SYNE1, SYNM, SYNPO2, SYT1, SYTL1, TAC1, TAC3, TACSTD2, TAGLN, TAGLN2, TBATA, TBX1, TCEA3, TCERG1L, TCIM, TCN1, TFAP2A, TFF3, TFPI2, TGFB1I1, TGFB2, TGFBI, TGFBR3, TGFBR3L, TGM2, THBS1, THSD4, THSD7A, THY1, TIMP1, TIMP2, TIMP3, TINAGL1, TINCR, TKT, TM4SF1, TMEFF1, TMEM100, TMEM130, TMEM176A, TMEM176B, TMEM178A, TMEM255A, TMEM40, TMEM45B, TMEM98, TMPRSS4, TMSB10, TMSB4X, TNFRSF12A, TNFRSF14, TNFRSF19, TNFRSF21, TNFSF15, TNMD, TNNC1, TNNI1, TNNT1, TNNT2, TNNT3, TNS1, TOX3, TP63, TPBG, TPI1, TPM1, TPM2, TPM4, TPPP3, TPT1, TPX2, TRDN, TRIB1, TRIB3, TRIM29, TRIM55, TSC22D1, TSC22D3, TSHZ2, TSPAN1, TSPAN12, TSPO, TSTD1, TTN, TUBA1A, TUBA1B, TUBA1C, TUBA4A, TUBB, TUBB2A, TUBB2B, TUBB3, TUBB4B, TUBB6, TXLNB, TXNIP, TYMP, TYRO3, UBA7, UBE2S, UCHL1, UCP2, UNC5D, UNC93A, UPK1A, UPK1B, UPK2, UPK3B, UPP1, USH1C, VASH2, VAV3, VCAN, VEGFA, VEPH1, VGLL1, VGLL3, VIM, VIPR2, VIT, VSIG2, VSIR, VTCN1, WASF1, WFDC2, WNT11, WNT2, WNT4, WNT6, WNT7B, WSB1, XBP1, YBX1, YPEL3, ZBED2, ZFHX4, ZFP36, ZFP36L1, ZFP36L2, ZNF503, ZNF703, ZNF750, ZNRF1, ZWINT
